Source: Rummagene, which extracts columns of genes from supplementary tables. Genes are given as human symbols even where the study used another organism, and not in the table's order.

Genes (678): AAMDC ABCA5 ABCA6 ABCB4 ABCB8 ABLIM2 ACAD9 ACADVL ACAT1 ACBD6 ACE ACOT9 ACTL6A ACY1 ADAM15 ADAM17 ADAM23 ADCY4 ADSL AFG1L AHI1 AIG1 AKAP8L AKR1C3 ALG8 ALYREF AMY2B ANAPC1 ANAPC10 ANAPC15 ANAPC4 ANKRD2 ANKRD23 ANKRD26 ANO10 ANP32B ANXA1 ANXA3 ANXA6 AP1S1 APLP1 APOBEC3C ARHGAP10 ARHGEF1 ARHGEF28 ARPC3 ASH2L ATAD3A ATG3 ATG4A ATG4B ATP13A1 ATP5F1C ATP5ME ATP5PD ATP5PO AUP1 BABAM2 BAG1 BCAS3 BIN3 BMX BOLA3 BOP1 BRIX1 BROX BUD23 BUD31 C18orf32 C1orf50 C4A CACNA2D1 CACNA2D3 CAMK1 CAPN1 CARS2 CC2D1A CCAR1 CCDC22 CCDC90B CCNC CD99 CDC123 CDC16 CDK11B CDK5RAP2 CDK7 CENPQ CEP290 CEP70 CEP95 CERS4 CETN3 CFAP36 CHD1L CHID1 CHURC1-FNTB CINP CKS1B CLASRP CLK3 CLN3 CLPTM1L CMC2 CMSS1 CNIH4 CNOT10 COA8 COL14A1 COL15A1 COL16A1 COL1A1 COL1A2 COL23A1 COL28A1 COL4A5 COL5A3 COPE COQ3 COQ8B COX6C COX7B CPNE2 CRELD2 CRIP1 CRYZL1 CSE1L CSF1R CSNK2A2 CSTPP1 CTNNAL1 CTNNBL1 CTR9 CTSL CUL1 CUL2 CWC15 CWC27 CYB5R4 CYBA CYTH2 DARS1 DCPS DCTN3 DCXR DDX1 DDX10 DDX41 DECR1 DGAT1 DHX29 DHX36 DIAPH2 DNAJC1 DNAJC10 DNAJC2 DNAJC7 DNPEP DPCD DPP3 DPP4 DPY30 DRAP1 DROSHA DYNC1LI1 DYNC2LI1 DYSF DZIP1 EBNA1BP2 ECPAS ECT2 EDF1 EED EEF1A1 EEF1B2 EFCAB7 EIF1AY EIF2A EIF2AK4 EIF3D EIF3E EIF3G EIF3K EIF4A3 ELOF1 ELP1 ELP2 EMC2 EMC3 EML3 ENOSF1 ENY2 EPHX2 ERCC5 ERCC6L2 ERGIC2 ERGIC3 ERO1A ESD ESF1 EVL EXOC6B EXOSC10 EXOSC2 EXOSC8 EXOSC9 FABP5 FAM50A FANCI FBXO9 FGGY FIP1L1 FKBP2 FMNL1 FPGS FRA10AC1 FRG1 FTH1 FTSJ1 FUS FXYD1 FXYD5 GABPB2 GARNL3 GINM1 GKAP1 GLMN GMFG GMNN GOLIM4 GON4L GPALPP1 GPAT2 GPS2 GRB14 GRIPAP1 GSAP GSTK1 GSTM2 GSTM4 GTF2E2 GTF2I GTF3A GTF3C6 GUK1 GULP1 HACD1 HACD2 HACL1 HAT1 HBB HCK HDAC2 HEXB HEXD HIBCH HIP1R HLA-A HLA-F HM13 HNRNPM HOOK2 HP HPF1 HSD17B4 HSD17B8 HSP90B1 HSPA14 ICA1 IFIH1 IFT172 IFT52 IFT74 IFT88 IK IL32 IL3RA INPP5D INTS1 INTS10 INTS13 INTS4 INTS8 IPO4 IRF1 ITFG1 ITGA1 ITGB1BP1 ITPA KDM1A KDM6A KIF20B KIFAP3 KIZ KLC4 KLHDC2 KTN1 LACTB2 LAMA3 LARP7 LGALS9 LIAS LMBRD1 LRPPRC LRRC1 LRRC28 LSM5 LSM7 LTA4H LTV1 LUC7L LY96 LZIC MAN2C1 MAP2K5 MAP3K6 MAP4K3 MAP4K5 MAP7D3 MAPK8 MARCO MCM6 MED30 METTL26 METTL5 MFSD1 MGST2 MICOS13 MICU3 MNAT1 MOV10 MPHOSPH6 MPHOSPH9 MPND MROH1 MRPL1 MRPL13 MRPL21 MRPL22 MRPL24 MRPL39 MRPL52 MSH2 MSI2 MT1X MTCH2 MTFMT MTRF1 MTX1 MX1 MX2 MYH6 MYH7 MYL6 MYL6B MYL7 MYO7A MYOF NAA10 NAA16 NAA35 NADSYN1 NAE1 NASP NAT10 NBEAL1 NBPF1 NBPF14 NDUFA3 NDUFA9 NDUFAB1 NDUFAF5 NDUFB6 NDUFC1 NDUFC2 NDUFS4 NDUFS7 NELFE NEMF NFKB1 NFKB2 NFU1 NIPAL2 NIT2 NKAP NOL7 NOP14 NOP16 NOP53 NOSIP NPC2 NRDC NSMAF NSMCE2 NSMCE4A NSMF NUCB2 NUP107 NUP155 NUP188 NUP35 NVL OCIAD2 ODF2L OFD1 OGFRL1 OPLAH OSCP1 OSGEP PAAF1 PACRGL PAK1IP1 PARL PARN PARP4 PARP8 PARVB PCCA PDCD5 PEX14 PEX7 PFDN4 PFDN5 PFKL PFKP PHACTR3 PI4KA PIGU PIH1D1 PIP4P1 PLA2R1 PLEKHG5 PLGRKT PLOD3 PLSCR1 PLXDC2 PNPT1 POLA2 POLB POLE4 POLR2F POLR2G POLR2I POLR3B POM121C POMP POSTN PPA2 PPFIBP2 PPID PPIE PPIH PPIL3 PPIL4 PPIP5K1 PPP1R14A PPP1R21 PPP2R3B PPP2R3C PPP4R2 PRDX4 PRELID1 PRPF40A PRPF40B PRPF6 PSENEN PSMA2 PSMA3 PSMA4 PSMB7 PSMC4 PSMD13 PSMD9 PSME1 PSME2 PSMG2 PTCD2 PTGDS PTGES3L-AARSD1 PTGR1 PUM3 PXK PYGL PYROXD2 QTRT1 RANBP1 RARS2 RASA4 RBIS RBL1 RBM34 RCC1L RFXANK RHEB RIOK1 RMC1 RNASEH2B RNF126 RNF181 RNF214 ROCK1 RPAP3 RPF1 RPL10 RPL12 RPL17 RPL18 RPL18A RPL21 RPL23A RPL26 RPL28 RPL29 RPL34 RPL35 RPL36A RPL37A RPL38 RPL39 RPL5 RPL6 RPL7 RPL7A RPL9 RPLP2 RPP30 RPS10 RPS12 RPS15A RPS2 RPS21 RPS24 RPS25 RPS26 RPS27 RPS28 RPS3A RPS6KB2 RPS7 RRP1 RUFY1 RUVBL2 RWDD1 S100A9 SAMM50 SAP30BP SARNP SART1 SCAPER SCCPDH SCFD1 SCRIB SDCCAG8 SEC61G SELENOM SEMA3B SENP6 SEPTIN4 SF3A2 SF3A3 SFT2D1 SFXN4 SGIP1 SGK3 SH3BGR SHARPIN SHKBP1 SIRAL2 SKIC2 SLC29A2 SLC35D2 SLU7 SLX9 SMARCA1 SNAPC1 SNRNP70 SNRPA1 SNRPC SNRPE SNRPF SNX14 SNX2 SP110 SPNS1 SSB SSBP1 STAG1 STX4 STX8 SUCLG1 SUGT1 SUPV3L1 SURF1 SUSD1 SYAP1 SYF2 TADA2A TAF1B TARS1 TARS3 TAX1BP1 TBCA TBCE TBCK TBK1 TCEA3 TESC THOC2 THOC7 TIMM17B TIMM23 TIMM44 TLE2 TM2D1 TM9SF2 TMC6 TMEM126B TMEM147 TMEM161A TNNI3 TNNI3K TNNT1 TNNT2 TNNT3 TOM1L1 TPM1 TPM2 TPT1 TRAP1 TRAPPC11 TRAPPC9 TRIM27 TRMT11 TRPT1 TSLIG1 TSPAN4 TTC13 TTC8 TUBB2A TUBG1 TUBGCP4 TUBGCP5 TUSC3 TUT4 TXNDC17 TXNRD3 U2AF1 U2SURP UBE2Q1 UBL7 UCHL3 UFD1 UGGT2 ULK4 UROS USP16 USP48 UTP18 UTP6 VARS1 VPS16 VPS35L VPS8 VRK2 WASHC2C WDR12 WDR41 WDR70 WTIP XAB2 XRN2 ZCCHC4 ZDHHC13 ZMAT5 ZNF335 ZNF385D ZNG1A ZPR1
Column: pone.0101374.s001.xlsx-sort-Gene
Caption: **Table S1**  A total 700 genes in which the read counts are reduced by 20% or more due to the mapping failure of junction reads without the assistance of reference transcriptome. (XLSX)  Click here for additional data file

Paper: PMC4081564
